Gene lists read by software from the paper's tables and supplementary files (Rummagene). Names were converted to human gene symbols, whatever the organism studied; row order is not kept.

Genes (88): AJUBA AMOT AMOTL1 AMOTL2 AREG CD274 CIC CLTC CRB1 CRB2 CRB3 CSNK1D CSNK1E CTLA4 DCHS1 DCHS2 EDC3 ETS1 ETS2 FAT1 FAT2 FAT3 FAT4 FRMD1 FRMD6 GAPDH GUSB HPRT1 LATS1 LATS2 LIMD1 MAP4K1 MAP4K2 MAP4K3 MAP4K4 MAP4K5 MINK1 MOB1A MOB1B MRPS5 MYC NF2 NPHP4 NUBP1 PARD3 PARD6G PDCD1 PGK1 PRPF38A PTPN14 RASSF1 RASSF2 RASSF3 RASSF4 RASSF5 RASSF6 SAV1 SCRIB SF3A3 SMAD1 SMAD2 SMAD3 SMAD4 SMAD7 STAT5A STAT5B STK3 STK38 STK38L STK4 TAOK1 TAOK2 TAOK3 TCF7 TEAD1 TEAD2 TEAD3 TEAD4 TNIK VGLL4 VSIR WTIP WWC1 WWTR1 YAP1 YWHAB YWHAE YWHAQ
Column: Table_1.xlsx-Hippo_genes-Supplementary_Table_S1_List_of_genes_analysed_in_the_study
Caption: genes belonging to the Hippo pathway. The complete list of genes is reported in **Supplementary Table S1**  Click here for additional data file

Genes (58): AJUBA AMOT AMOTL1 AMOTL2 AREG CD274 CIC CLTC CRB1 CRB2 CRB3 CSNK1D CSNK1E CTLA4 DCHS1 DCHS2 DIO1 DIO2 DUOX1 DUOX2 EDC3 ETS1 ETS2 FAT1 FAT2 FAT3 FAT4 FOXE1 FRMD1 FRMD6 GAPDH GLIS3 GUSB HPRT1 LATS1 LATS2 LIMD1 MAP4K1 MAP4K2 MAP4K3 MAP4K4 MAP4K5 MINK1 MOB1A MOB1B MRPS5 MYC NF2 NKX2-1 NPHP4 NUBP1 PARD3 PARD6G PAX8 PDCD1 PGK1 PRPF38A PTPN14
Column: Table_1.xlsx-Foglio1-GENE_SYMBOL
Caption: genes belonging to the Hippo pathway. The complete list of genes is reported in **Supplementary Table S1**  Click here for additional data file

Genes (46): RASSF1 RASSF2 RASSF3 RASSF4 RASSF5 RASSF6 SAV1 SCRIB SF3A3 SLC26A4 SLC5A5 SLC5A8 SMAD1 SMAD2 SMAD3 SMAD4 SMAD7 STAT5A STAT5B STK3 STK38 STK38L STK4 TAOK1 TAOK2 TAOK3 TCF7 TEAD1 TEAD2 TEAD3 TEAD4 TG THRA THRB TNIK TPO TSHR VGLL4 VSIR WTIP WWC1 WWTR1 YAP1 YWHAB YWHAE YWHAQ
Column: Table_1.xlsx-Foglio1-GENE_SYMBOL_1
Caption: genes belonging to the Hippo pathway. The complete list of genes is reported in **Supplementary Table S1**  Click here for additional data file

Genes (14): AJUBA CTLA4 DCHS1 ETS1 ETS2 FAT4 LATS2 MYC RASSF5 SCRIB SMAD7 STAT5A TEAD1 YWHAB
Column: fonc-13-1115156.nxml--Gene_symbol
Caption: samples ( Figure 6C ), namely ETS1, FAT4, STAT5A, ETS2, CTLA4 and LATS2. In **Table 4**  Genes deregulated after adjuvant chemo-immunotherapyETS1FAT4STAT5AETS2CTLA4LATS2DCHS1YWHABSMAD7TEAD1AJUBAMYCRASSF5SCRIB

Paper: PMC9947557
